Source: Rummagene, which extracts columns of genes from supplementary tables. Genes are given as human symbols even where the study used another organism, and not in the table's order.

Genes (402): AAMDC ABCB9 ACE ACKR1 ACP3 ACVRL1 ADAMTS4 ADAMTSL2 ADCYAP1R1 ADGRA2 ADGRE5 ADH7 ADIPOQ AFAP1 AGO1 AHNAK AKT2 ANKRD1 ANKS1A ANXA1 ANXA3 APBB2 APCDD1 ARK2C ARL4C AUTS2 AVPI1 B3GALT2 B3GALT5 BAMBI BCHE BCL2L11 BCL7A BDNF BNC1 BSN BTBD17 BTG2 C1QL1 CADM3 CALB1 CALHM5 CAMKK1 CAPG CAVIN4 CBFA2T3 CBLN4 CCM2L CCN1 CCN2 CCN3 CDH10 CDKL2 CECR2 CELSR3 CEMIP2 CHD7 CHGA CHRD CHRNA3 CHRNB4 CILP CNN1 CNR1 CNTN2 CNTROB COCH COL25A1 COL28A1 CORO2B CPLX2 CPXM2 CRIM1 CSRP1 CTNS CTRB1 CXCR4 CXCR6 CYP2S1 DCC DCLRE1C DCX DENND11 DLL1 DLL3 DLL4 DOCK5 DRD2 DSCAML1 DUSP14 ECSCR EFNA3 EHD3 EIF4E3 ELAVL2 ELAVL4 EMID1 EML6 EMP2 ENDOD1 ENOX1 ENPP1 EPB41 EPHA3 ERO1B ESAM F3 FBXO10 FBXO32 FEZ2 FGD4 FGF7 FGR FKBPL FLRT1 FLRT2 FLT1 FNDC5 FOXO6 FOXS1 FRRS1L FSTL3 FXYD6 FZD5 GADD45B GAMT GASK1B GDPD1 GFRA2 GGT5 GJA4 GJB2 GJB3 GJB4 GJD2 GLYAT GNG2 GNG4 GPC2 GPR153 GPR176 GPRC5A GRB14 GREM2 GRIN2C GRK3 GRM4 GSDMA GSG1L H2AZ1 HAS2 HDAC4 HES6 HEYL HMGA1 HMGA2 HMGN5 HOMER2 HPCA HPS4 HPSE HRH3 HS3ST2 HSPB2 HTR3A IGDCC3 IGF2BP1 IGF2R IGFBPL1 IGSF10 IGSF21 IGSF3 IL33R IL7 ILK INAVA INHBA INSC INSM1 ITGA4 ITGA5 ITGA7 ITPR1 KCNH7 KCNK3 KCNQ2 KCTD10 KDM7A KLF5 KLF6 KLHL33 KRT19 KYNU LAMA1 LGALS3 LIFR LINGO3 LRP8 LRRC8C LRRK1 LRRN1 LRRTM1 LRRTM2 LRTM1 LY6E LYNX1 LZTS1 MAP3K13 MAP6D1 MAPT MARCKSL1 MATN2 MC5R MDGA1 MFAP4 MFNG MIMS2 MMEL1 MMP10 MMP3 MPHOSPH9 MPZL2 MRLN MYCL MYCN MYH3 MYO1H MYOC MYT1 NALF2 NATD1 NCK2 NDST4 NECAB3 NEIL1 NEUROD1 NEUROD2 NEUROD4 NEUROG2 NGF NHERF2 NHLH1 NKAIN3 NPNT NR4A1 NUP210 NXPH4 OLFML2B OLFML3 ONECUT2 OSTF1 P2RX5 PARP16 PCDH8 PCDHB5 PCMTD1 PDE9A PDGFA PDLIM5 PDLIM7 PDZRN4 PERP PEX5L PHEX PHLDA1 PIEZO2 PIWIL4 PKNOX2 PLAUR PLB1 PLCXD2 PLCXD3 PLEKHG5 PNMA8B PORCN POU3F2 PPFIBP2 PPP1R14A PPT2 PRDM8 PRICKLE2 PRMT8 PROX1 PRRT1 PRXL2B PTCHD4 PTGS2 PURB PXYLP1 RAB3C RALGDS RASD1 RASGEF1C RASSF6 RBFOX3 RBM24 RCOR2 RDH5 RGS13 RHBDL3 RHOJ RIMKLA RIN1 RNASE1 RND2 RNF112 RNF122 S100A7A S1PR2 SAMD4A SCN8A SCT SCUBE1 SCX SDC3 SEBOX SEL1L3 SEMA3G SEPTIN8 SERPINB2 SERPINE1 SERPINI1 SFRP5 SH3RF3 SHB SHF SHISA2 SHROOM4 SLC17A8 SLC1A6 SLC24A2 SLC25A22 SLC26A11 SLC26A3 SLC9A9 SLIT1 SMAD9 SOX11 SPSB4 SRPK3 SRRM4 ST18 ST3GAL5 ST8SIA5 STK39 STOX1 STXBP1 SUSD2 SV2B SYN2 SYPL2 TAFA1 TAGLN2 TBATA TBC1D4 TBC1D9 TECTA TFDP2 TFF3 TGIF2 TH THBS1 THPO THRSP THSD4 TINAGL1 TLL1 TM4SF1 TMC3 TMEM114 TMEM151A TMEM178A TMEM37 TMEM51 TNFSF15 TNIK TNXB TOX3 TPH1 TRHDE TRIM62 TRNP1 TRPC6 TTC39A TTYH2 TUBB3 UCMA UNC5C VIPR1 VPS37B VSIG2 VSTM5 WDR1 WHRN WSCD1 XKR7 YPEL1 ZBTB18 ZBTB46 ZC3H12C ZFP36L2 ZMAT4
Column: 13059_2025_3556_MOESM3_ESM.xlsx-EGF_bFGF_Neurog2_RNA-Unnamed_1

Genes (478): ABCC8 ACE ACKR1 ACP3 ACTL6B ACVR2B ADAMTS1 ADAMTS17 ADAMTS4 ADAMTSL2 ADAT1 ADD2 AFAP1 ALDH1A2 ALK AMIGO2 AMOT ANKS1A ANXA3 ARK2C ASPA ATP1B1 ATP2B2 ATXN1 AUTS2 AVPI1 B3GALT2 B3GALT5 B3GNT8 BAMBI BCHE BCL11A BCL11B BCL7A BDNF BNC1 BRSK2 BSN BTBD17 BTG2 C1QL1 C1QL2 C1QL3 CACNA1B CACNB2 CACNG2 CADM3 CALB1 CALHM5 CAPN6 CARMIL2 CAVIN3 CAVIN4 CBFA2T3 CBLN4 CCDC60 CCDC63 CCDC85A CCK CCN1 CCN2 CCN3 CCND2 CD109 CD151 CD63 CDC42EP1 CDH10 CDK20 CDK5R1 CDKN1C CECR2 CELF3 CELSR3 CEMIP2 CHD7 CHGA CHODL CHRNA3 CHRNB2 CHRNB4 CIDEA CILP CLTB CLVS1 CNN1 CNPY1 CNR1 CNTN2 CNTN5 CNTNAP4 COBLL1 COL12A1 COL14A1 COL25A1 COL27A1 COL28A1 COL8A1 CPLX1 CPLX2 CPNE6 CPNE8 CREB3L1 CRHBP CRMP1 CRYAB CSRNP3 CTNNBIP1 CTRB1 CXCR4 CYB5A CYP27A1 CYP2S1 CYP51A1 CYTH1 DCC DCLRE1C DCT DCX DDAH1 DENND11 DFFB DGKA DLGAP3 DLK2 DLL1 DLL3 DLL4 DNMT3B DOC2B DRD1 DRD2 DSCAML1 DUSP26 EBF1 EBF2 EBF3 EDA2R EDN1 EFNA3 EIF4E3 ELAVL2 ELAVL3 ELAVL4 EML6 EMP2 ENOX1 EPHA3 EXOC3L1 F3 FADS3 FAM110C FAM89A FBXO10 FBXO32 FDFT1 FEZ2 FGD4 FGR FLRT1 FNDC5 FOXO6 FRRS1L FSTL4 GADD45A GALC GALNT9 GAMT GFPT2 GFRA2 GJB2 GJD2 GK GNG4 GPD2 GPR50 GPRIN1 GRB14 GRIK2 GRIN2C GRM4 GSDMA GSE1 GSG1L GUCY1A2 HCN3 HDAC4 HECTD2 HEPH HES6 HEYL HIVEP3 HMGB2 HPCA HPS4 HPSE HRH3 HRK HS3ST2 HS3ST5 HTR1D HTR3A ID3 IGDCC3 IGFBPL1 IGSF21 IGSF3 IL7 INA INAVA INSC INSM1 ISL2 ISM1 ITGA2 ITGA3 ITGA4 JAML KCNB2 KCNJ11 KCNJ3 KCNK3 KCNQ2 KCTD12 KHDRBS2 KIRREL2 KLF8 KLHL33 KLHL35 KYNU LAMA1 LGR5 LIMS2 LINGO3 LIPT1 LIX1L LMO7 LRATD2 LRFN1 LRP8 LRRC75A LRRTM1 LRRTM2 LURAP1L LY6E LY6H LZTS1 MADD MAMLD1 MAOA MAP3K13 MAP6D1 MAPT MAST1 MBLAC2 MCAM MDGA1 MEDAG MEX3B MFAP4 MFNG MLLT11 MME MMEL1 MPHOSPH9 MRGPRF MSMO1 MTCL1 MUC4 MYCL MYCN MYT1 MYT1L NALF2 NAP1L2 NCK2 NCKAP5L NECAB3 NECTIN2 NECTIN3 NEUROD1 NEUROD2 NEUROD4 NEUROD6 NEUROG2 NGF NHLH1 NKAIN3 NOG NOL4 NPL NWD2 NXPH4 OBSCN OLFM3 OLFML2B OLFML3 ONECUT2 OSBPL3 OXCT1 P2RX5 PAK5 PANK1 PARP6 PAWR PCDH15 PCDH8 PCMTD1 PDE9A PDGFA PDLIM5 PDZRN4 PEX5L PHEX PIEZO2 PIK3CB PIWIL4 PKNOX2 PLB1 PLCH2 PLCL2 PLCXD2 PLCXD3 PLEKHG5 PLPPR1 PLS1 PLSCR2 PMEL PNMA2 PODXL PORCN POSTN POU4F1 PPARGC1B PPEF1 PPFIA2 PPP1R14A PRDM8 PRMT8 PROX1 PRPH PRSS23 PRTG PRUNE1 PRXL2B PTCHD4 PTER RAB27B RAB3C RADIL RASD1 RASGEF1C RBFOX1 RBFOX3 RCCD1 RCOR2 RDH5 REM2 RGS13 RHBDL3 RILP RNASE1 RND2 RNF112 RNF122 RPS6KL1 RSU1 RUNDC3A RXFP1 S100A13 S100A16 S100A7A SAMD4A SAPCD1 SC5D SCARA3 SCD SCN3A SCN8A SCRT1 SCRT2 SCT SCUBE1 SCX SDK1 SEC16B SEMA3G SEMA6C SEPTIN4 SERPINB9 SERPINI1 SEZ6L2 SH2D5 SH3RF3 SHC2 SHF SHISA2 SLC17A7 SLC24A2 SLC25A22 SLC37A1 SLC4A10 SLC9A9 SLCO5A1 SLIT1 SMAD9 SMIM18 SMPD3 SNAP25 SOWAHA SOX11 SOX4 SPEG SPN SPOCK2 SPRR1A SPTBN2 SRRM3 SRRM4 SSTR2 ST18 ST3GAL5 ST8SIA3 ST8SIA5 STAC STARD8 STMN4 STXBP1 SUOX SUSD2 SV2B SYP SYPL2 SYT2 TAFA1 TAMALIN TBATA TBC1D9 TDRP TECTA TENM4 TFF3 TGFBR2 THSD1 THSD4 TIMP3 TM4SF19 TMC3 TMEM114 TMEM132D TMEM145 TMEM178A TMEM178B TMEM198 TMEM37 TMEM86A TNFRSF25 TNFSF15 TRHDE TRNP1 TRO TRPC4 TTC39A TUBB3 UCMA UNC5A USP29 VAMP5 VIPR1 VPS37B WFDC1 XKR7 YPEL1 ZBP1 ZBTB18 ZBTB46 ZMAT4 ZNF250
Column: 13059_2025_3556_MOESM3_ESM.xlsx-EGF_bFGF_Neurog2_Hmgb2_RNA-Unnamed_1

Genes (161): ABCG1 ACE ACKR1 ACTL6B ADAMTS4 ADAMTSL2 ALDH1A2 AMOT ATP10A ATP2B2 BCL7A BSN BTBD17 CADM3 CASKIN2 CBFA2T3 CBLN4 CCDC85A CCN1 CCN2 CCN3 CD109 CD63 CDH10 CDKN1C CEBPA CEMIP2 CEP85L CHGA CHODL CHRNA3 CILP CNN1 CNR1 CNTN2 CNTNAP4 COL12A1 COL14A1 CPLX1 CPLX2 CPNE6 CTNND1 CTRB1 CXCR4 DCX DENND11 DEPTOR DFFB DLL1 DLL3 DLL4 DRD2 EBF2 EDN1 ELAVL2 ELAVL4 EPN3 ERO1B F3 FAM163B FSTL4 GAMT GNG4 GPR183 GRIN2C GRM4 GSE1 GSG1L H2AZ1 HES6 HEYL HOMER2 HPCA HS3ST2 ID2 IGFBPL1 IGSF21 IL33R INSM1 KCNQ2 KLHL6 LAMA1 LIPT1 LMOD1 LPAR4 LRATD2 LRP2 LZTS1 MAP2K6 MDGA1 MERTK MEX3B MFAP4 MFNG MMEL1 MRC1 MYCL MYH10 MYLIP NEUROD1 NEUROD2 NEUROD4 NEUROG2 NHLH1 NID2 NUAK2 NWD2 OLFML3 PALLD PAWR PDE9A PDLIM5 PLCL2 PLEKHG2 PLSCR2 PPP1R14A PRMT8 PRSS23 PRXL2B PTCHD4 RAB3C RADIL RASGEF1C RBFOX3 RCOR2 RDH5 RND2 SCN8A SCT SEMA3G SERPINB8 SHISA2 SLC24A2 SLC9A9 SLIT1 SLIT2 SMIM18 SNAP25 SOX11 SPOCK2 SRRM4 SSTR2 ST3GAL5 ST8SIA5 STXBP1 SV2B TBATA TBC1D9 TEK TFF3 THEMIS2 TMEM114 TMEM178A TMEM86A TRNP1 TUBB3 UCMA VPS37B XKR7 ZMAT4 ZNF250
Column: 13059_2025_3556_MOESM3_ESM.xlsx-bFGF_Neurog2_RNA-Unnamed_1

Genes (390): AASS ABCG1 ACE ACKR1 ACTL6B ADAMTS4 ADAMTS5 ADAMTSL2 ADAMTSL4 ADD2 AGTRAP AJUBA AK5 AKAP12 AMOT ANKRD28 ANP32A APOL6 ARHGEF10 ARK2C ATP2B2 ATP6V0A2 ATXN1 B3GALT2 B3GALT5 BACE2 BCL7A BNC1 BSN BTBD17 C1QL1 C1QL3 CACNB2 CACNG2 CADM3 CALHM5 CARMIL1 CARMIL2 CASQ1 CASTOR1 CBFA2T3 CBLN4 CBX3 CCDC85A CCK CCN2 CCN3 CD109 CD63 CDC42EP1 CDH10 CDH17 CDK2AP1 CDK5R1 CDKN1C CDPF1 CELF3 CELSR3 CEMIP CEMIP2 CHD7 CHGA CHML CHODL CHRNA1 CHRNA3 CHRNB2 CILP CNN1 CNR1 CNTN2 CNTNAP4 COL12A1 COL2A1 COL6A5 COL8A1 COTL1 CPLX1 CPLX2 CPNE6 CRHBP CRMP1 CSNK2A2 CST6 CTNND1 CTRB1 CXCR4 CYB5R3 CYP11A1 CYTH1 DAG1 DCC DCLRE1C DCX DENND11 DEPTOR DFFB DGKA DLG1 DLGAP3 DLL1 DLL3 DLL4 DNAJC12 DOCK6 DRD2 DSCAML1 EBF1 EBF2 EBF3 EDN1 EFNA3 EIF1AD ELAVL2 ELAVL3 ELAVL4 EMP2 ENC1 ENPP6 EPHX2 ERBB2 ERICH2 ERLIN2 F3 FADS3 FAM163B FAM89A FBLN5 FBXO32 FGD4 FGF1 FGFR2 FN1 FOXO6 FSTL1 FZD7 FZD8 GALNT18 GAMT GJB2 GJD2 GNG2 GNG4 GPC2 GPC4 GPRIN1 GRIN3B GRM4 GSE1 GSG1L GSTM1 H2AC8 H2AZ1 HACD4 HEBP2 HES5 HES6 HEYL HMGB2 HMGB3 HOMER2 HPCA HS3ST2 ID2 IER2 IGDCC3 IGFBPL1 IGSF21 IL17RC IL6ST IL7 INA INAVA INSM1 ISM1 ITGA3 ITGA4 JCAD JPT1 KANK4 KCNA4 KCNK3 KCNQ2 KCTD12 KIAA1217 KIF19 KLF3 LEPR LGR4 LIMS2 LIPT1 LMCD1 LMOD1 LPAR4 LRATD2 LRP8 LRRC32 LRRK1 LRRN4CL LRRTM2 LZTS1 MADD MAP2K6 MARCKSL1 MAST1 MATN3 MDGA1 MERTK MEX3A MEX3B MFNG MICAL3 MLLT11 MME MMEL1 MOCOS MPDZ MPHOSPH9 MTCL1 MXRA8 MYCL MYH10 MYT1L NALF2 NAP1L2 NDNF NECTIN2 NEMP2 NEUROD1 NEUROD2 NEUROD4 NEUROD6 NEUROG2 NHLH1 NID2 NLRX1 NOL4 NPHS2 NPY1R NUAK2 NWD2 OAT OLFML3 ONECUT2 OPN3 OSBPL3 PAK5 PALLD PARP6 PAWR PDP1 PEX5L PGM2L1 PHEX PKDCC PLB1 PLCL2 PLD2 PLEKHG2 PLPP1 PLSCR2 PLXNB2 PMEL PPP1R14A PPP1R14B PRDM8 PRMT8 PROX1 PRSS23 PRXL2B PSMA5 PTCHD4 PTER PTPN13 PURB RAB29 RAB3C RAB43 RADIL RASGEF1C RBFOX3 RBM38 RBMX2 RBMXL1 RCOR2 RDH5 RILP RIPOR2 RIPOR3 RND2 RNF112 RNF227 RPS6KL1 RTL3 SAMD4A SAMD5 SC5D SCARA3 SCN8A SCRT2 SCT SCX SDC4 SEMA3G SEMA6C SERPINB8 SERPINI1 SH2D5 SH3RF3 SHF SHISA2 SINHCAF SLC12A7 SLC13A4 SLC16A4 SLC1A6 SLC24A2 SLC25A43 SLC39A1 SLC44A2 SLC4A2 SLCO1C1 SLIT1 SLIT2 SLIT3 SMIM18 SMS SNAP25 SNED1 SNTA1 SOBP SORBS3 SOX11 SP9 SPEG SPRR1A SPTBN2 SQOR SRRM3 SRRM4 SSTR2 ST18 ST3GAL5 ST8SIA5 STAC STARD8 STXBP1 SUOX SV2B SVEP1 SYDE2 SYNPO SYNPO2 SYP TAFA1 TAGLN3 TAMALIN TBATA TBC1D2B TBC1D9 TDRP TENM3 TFF3 THSD1 TIMP3 TLL1 TMEM114 TMEM121B TMEM178A TMEM198 TMEM26 TMEM41A TMEM63A TNFSF15 TOMM20 TOP1 TRAF4 TRHDE TRPM3 TTC9B TUBB3 UTRN VIPR1 VPS37B WNT4 XKR7 YPEL1 ZDHHC18 ZMAT4 ZNF250
Column: 13059_2025_3556_MOESM3_ESM.xlsx-bFGF_Neurog2_Hmgb2_RNA-Unnamed_1

Paper: PMC12007351
